Paper: PMC7208559
Gene lists read by software from the paper's tables and supplementary files (Rummagene). Names were converted to human gene symbols, whatever the organism studied; row order is not kept.

Column: mmc6.xlsx-Gene_list_p_value_0_01-Senescence_upregulated_OISD2_OISD4_and_RS-Senescent
Caption: DNA repair, histone modifications pathway, etc., which are concordant with previously published GO analysis (**Table S5**)  Table S5. List of Differentially Expressed Genes and Pathways in OIS and RS Samples, Related to Figure 6
Genes (471): ABCA1, ABCA13, ABCA2, ABLIM3, ABTB2, ACER2, ACVRL1, ADAMTS10, ADCY6, ADGRB2, ADGRL4, AEBP1, AGPAT1, AHI1, AKAP11, AKAP9, ALK, AMPD3, AMZ1, ANGPTL4, ANK3, ANKH, ANKRD42, ANO3, APLP1, APLP2, AREG, ARRDC2, ARSA, ARSG, ATOSB, ATP5IF1, ATP6V0A1, BAZ2B, BCL7A, BICD1, BLTP3B, BMP2, BMP6, BOD1L1, BPGM, BPTF, BRD10, BTRC, CAB39L, CALB2, CALCOCO1, CASK, CBLN2, CBX6, CBX7, CCDC102B, CCDC40, CCDC62, CCDC69, CCDC9B, CD109, CD69, CD9, CDH13, CDKN1A, CDKN2B, CEP85L, CERCAM, CFAP54, CFAP58, CFAP96, CHD9, CLCN3, CLDN1, CLEC11A, CLIP3, CNNM3, COL10A1, CPEB4, CRYL1, CSGALNACT2, CST1, CST2, CST3, CST4, CUBN, CXCL10, CXCL8, CXXC5, CYP26B1, CYSTM1, DAB2IP, DACT1, DACT3, DAP, DCBLD2, DCTN1, DENND6B, DHRS7, DKK2, DMRTA1, DNAJC21, DNALI1, DNM1, DOCK4, DRP2, DUSP4, DUSP6, DYNC1H1, DYNC2H1, DYNC2I1, DYNLT3, ECM1, EDEM3, EFNB1, EFR3B, EHF, EIF4G3, ELOVL6, EPB41L1, EPHA4, EPHX4, ERCC5, ERCC6, EREG, ERO1B, ESF1, ESR1, EVC, EVC2, EVI5, EZH1, F2R, FAM117B, FAM229A, FANK1, FBXO32, FER1L6, FKBP1A, FKBP1C, FLACC1, FN1, FNDC4, FTH1, FYCO1, GABARAPL2, GALNT11, GCC2, GDF11, GDNF, GGT7, GLCCI1, GOLGA4, GOLGA6L10, GOLGA8A, GOLGA8B, GPR108, GPR137B, GPR68, GRAMD1C, GRAMD4, GRIN3B, GRN, HACE1, HAGH, HECA, HECTD1, HECTD2, HECW1, HECW2, HEPHL1, HID1, HIP1R, HIPK2, HIPK3, HLA-G, HMCN1, HSD17B1, HSPB8, HTR7, HYAL3, ICAM4, IDS, IDUA, IFITM10, IFNE, IGF2R, IL13RA2, IL1A, INSC, IQCE, ISCU, ITGA7, ITGB5, ITPR1, ITPRIPL2, JAM2, JUN, KCNF1, KCNJ15, KCNMA1, KCNN2, KCTD12, KDM6B, KIAA1549, KIAA1755, KIF3B, KIF9, KIFC2, KMT2E, LAMA4, LAMB2, LIF, LMLN, LPIN1, LPXN, LRCH2, LRP1, LRRC37A3, LTBP3, LYST, LZTS3, MAFF, MAML3, MAN2B2, MAP1A, MAP1LC3B, MAP3K12, MAPK3, MBD5, MDGA1, MED12, MED12L, MEF2A, MFSD6, MIMS2, MINDY1, MINPP1, MIPOL1, MMP10, MMP12, MMP2, MMP24OS, MMP3, MNT, MORN4, MRGPRX3, MST1, MT-ATP6, MT-ATP8, MT-CO1, MT-CO2, MT-CO3, MT-ND4, MTSS1, MUC20, MYCBP2, MYH15, MYOZ2, NALF1, NBL1, NBPF12, NBPF20, NBPF8, NEK10, NFAT5, NIPBL, NOMO1, NPAS2, NPDC1, NPIPB8, NR4A2, NRCAM, NRG1, NSRP1, NTM, NTNG1, NTNG2, NUCB1, NYAP1, OPCML, OTUB2, PAMR1, PAPLN, PCDH9, PCDHGA7, PCDHGB4, PCNX1, PCNX2, PDE4B, PDE4DIP, PDPN, PDZK1, PHEX, PHF3, PHKA1, PI4K2A, PIK3CA, PINK1, PINLYP, PITX1, PJA2, PLCH2, PLD3, PLEKHA5, PLPP5, PLXNA3, PNPLA2, PNRC1, POC1B, POPDC3, PORCN, PPARGC1A, PPP1R3F, PRICKLE2, PRKAR1A, PRLR, PRRT2, PRSS3, PRXL2A, PSAP, PSD, PSD3, PSG9, PTGER4, PTGS1, PTGS2, PTPN22, PTPRK, QPCT, QPCTL, RAB22A, RAB3A, RAP1GAP2, RASSF8, RDH10, RESF1, RGPD1, RGPD2, RGPD3, RGPD4, RGPD8, RICTOR, RIN3, ROBO4, RSF1, RSPH3, SAMD8, SAT1, SCUBE3, SDCCAG8, SEMA3C, SEMA6D, SERPINA9, SERPINB10, SH3BP5, SH3PXD2A, SHANK1, SHC3, SHFL, SIK1, SIPA1L1, SIRPA, SLC12A6, SLC14A1, SLC16A6, SLC22A4, SLC25A21, SLC31A2, SLC33A2, SLC4A11, SLC4A7, SLC6A15, SLC6A6, SLC9A1, SLC9A7, SLFN5, SLK, SMIM14, SMPD1, SNED1, SNX29, SP100, SPIN2A, SPOCK1, SPTBN1, SRPX2, SSH3, SSX2IP, STC1, STEAP3, STX11, STX1B, STXBP1, SVIL, SVIP, SYNE1, SYNGR3, SYNJ1, SYT1, SYT11, SYT17, SYTL5, TAX1BP1, TBC1D2B, TBC1D8, TBXAS1, TENM4, TERF2IP, TERT, TGM2, THAP2, TIMP3, TIPARP, TMC1, TMC7, TMEM127, TMEM131, TMEM132B, TMEM217, TMF1, TNFRSF10A, TNFRSF10D, TNFRSF25, TNFSF15, TOR1B, TPP1, TPRG1L, TPST1, TRIM2, TRPM8, TRPS1, TRPV3, TSC22D1, TSPYL2, TTC3, TTN, TUBG2, TUT7, TXLNB, UACA, UBR4, USF3, USP12, USP34, UST, VAMP4, VAT1, VNN1, VPS13B, WDFY3, WDR26, WLS, WWTR1, XDH, XKRX, YES1, YPEL4, ZCCHC2, ZEB1, ZEB2, ZKSCAN1, ZMAT3, ZNF106, ZNF160, ZNF219, ZNF354A, ZNF521, ZNF540, ZNF667, ZNF804A, ZNF862, ZNFX1, ZSCAN18, ZSWIM5

Column: mmc6.xlsx-Gene_list_p_value_0_01-Senescence_downregulated_OISD2_OISD4_and_RS-Senescent
Genes (786): ACAT2, ACOX2, ACTG2, ADAMTS2, ADARB1, ADM2, ADORA2B, AFAP1L1, AFG2A, AFP, AIMP2, AJUBA, AK2, AKAP5, ALDH1B1, ALDH1L2, ALG10, ALKBH2, ALKBH3, AMIGO2, ANAPC15, ANLN, ANP32A, ANP32E, APOBEC3B, APOC1, APOLD1, ARHGAP11A, ARHGAP11B, ARHGAP19, ARHGEF39, ARL6IP1, ARL6IP6, ASF1B, ASNS, ASPM, ATAD2, ATAD5, ATP10A, ATP1A2, ATP23, ATP5MC2, ATP8B3, AUNIP, AURKA, AURKB, AXL, B3GALT2, BABAM1, BARD1, BIRC5, BLM, BLMH, BNIP1, BORA, BRCA1, BRCA2, BRI3BP, BRIP1, BUB1, BUB1B, BUB3, C18orf54, C1orf74, C21orf58, C4orf46, C5orf34, C9orf40, CALHM6, CALML4, CASP10, CASP2, CASP6, CBS, CBX2, CCDC134, CCDC138, CCDC150, CCDC167, CCDC28B, CCDC34, CCNA2, CCNB1, CCNB1IP1, CCNB2, CCNE2, CCNF, CDC20, CDC23, CDC25A, CDC25C, CDC45, CDC50B, CDC6, CDC7, CDCA2, CDCA3, CDCA5, CDCA7, CDCA7L, CDCA8, CDIN1, CDK1, CDK2, CDK3, CDK5R1, CDKAL1, CDKN1B, CDKN2C, CDKN3, CEBPG, CELSR2, CENPA, CENPF, CENPH, CENPI, CENPK, CENPL, CENPM, CENPN, CENPO, CENPP, CENPU, CENPW, CEP152, CEP55, CEP78, CEP85, CGAS, CHAC2, CHAF1A, CHAF1B, CHEK1, CHST3, CIP2A, CKAP2, CKS1B, CKS2, CLCN4, CLDN11, CLN6, CLSPN, CMSS1, CNN2, CNTRL, COL15A1, COL4A3, COLGALT2, COMMD4, COQ2, COQ3, CORIN, CORO7, COX20, COXFA4L2, CPS1, CREB3L1, CREB3L4, CRISPLD2, CSE1L, CSKMT, CSRP2, CTDSPL2, CWF19L1, CXCL12, CYB5R5, DBF4, DBF4B, DBR1, DCK, DCLRE1A, DCN, DCTPP1, DDIAS, DDX11, DDX18, DEPDC1, DEPDC1B, DHFR, DIAPH3, DLGAP5, DMC1, DNA2, DNAJC22, DNAJC9, DNMT3B, DONSON, DPF1, DRG1, DSCC1, DSN1, DTL, DUT, E2F1, E2F2, E2F8, EBP, ECT2, EEF1B2, EIF6, ELN, ELOVL2, ELP4, ELP6, EMD, EME1, ENO1, ENPP2, ERCC6L, ERFE, ERH, ERLIN1, ESCO2, EXO1, EXOSC2, EXOSC8, EXOSC9, EZH2, FAAP24, FADD, FADS2, FAM111B, FAM162B, FANCA, FANCB, FANCC, FANCD2, FANCE, FANCG, FANCI, FANCL, FBL, FBXO43, FBXO5, FEN1, FH, FIGNL1, FIRRM, FNBP1L, FOXE1, FOXRED1, FOXRED2, FRRS1, FST, FSTL3, FZD7, GADD45B, GAR1, GAS2L3, GATA3, GEMIN2, GEMIN6, GEN1, GFRA1, GGACT, GGCT, GGH, GINS1, GINS2, GINS3, GINS4, GJC1, GLRX5, GMNN, GOLM1, GOT1, GPC2, GPN3, GPR85, GPSM2, GRPR, GSTCD, GSTM5, GUCY1B1, GYPE, H1-1, H1-2, H1-3, H1-5, H2AC11, H2AC12, H2AC13, H2AC14, H2AC15, H2AC18, H2AC19, H2AC20, H2AC21, H2AC4, H2AC8, H2AZ1, H2AZ2, H2BC11, H2BC13, H2BC14, H2BC17, H2BC18, H2BC21, H2BC26, H2BC3, H2BC5, H2BC9, H3C1, H3C10, H3C12, H3C2, H3C3, H3C4, H3C6, H3C7, H3C8, H4C1, H4C11, H4C12, H4C13, H4C14, H4C15, H4C16, H4C2, H4C3, H4C4, H4C5, H4C6, H4C8, H4C9, HASPIN, HAUS1, HAUS5, HAUS8, HAX1, HBD, HEATR3, HELLS, HILPDA, HIRIP3, HJURP, HMGB1, HMGB2, HMGB3, HMGN2, HMMR, HNRNPA1, HNRNPA2B1, HNRNPA3, HNRNPAB, HNRNPC, HNRNPH1, HNRNPR, HSD17B6, HSPA2, HSPB3, HTR2B, HYLS1, IDH2, IFT56, IL32, IMMP1L, INHBE, INTS7, IPO4, IPO5, IQCC, IQGAP3, ITGB1BP2, ITGB3BP, ITPRIPL1, JDP2, JMJD7-PLA2G4B, JPT1, KCNJ8, KCNK2, KDM4D, KIF11, KIF14, KIF15, KIF17, KIF18A, KIF18B, KIF20A, KIF22, KIF23, KIF24, KIF2C, KIF4A, KLHL23, KNL1, KNSTRN, KNTC1, KPNA2, L2HGDH, LASP1NB, LBR, LDHB, LIN52, LIN9, LMNB1, LRR1, LSM11, LSM2, LSM5, LSM6, LSM7, LYPD6, LZTS1, MAD2L1, MAPRE1, MASTL, MATN2, MATN3, MB21D2, MBOAT1, MCM10, MCM2, MCM3, MCM4, MCM5, MCM6, MCM7, MCM8, MCUB, MEIS1, MEIS2, MELK, MEST, MIS18A, MIS18BP1, MIX23, MKI67, MKS1, MMACHC, MMS22L, MND1, MPND, MRPL18, MRPL24, MRPL39, MRPL48, MRPL54, MRPS9, MSH2, MSH6, MTBP, MTFR2, MTHFD2, MTRFR, MXD3, MYBL2, NAA60, NAALADL1, NARS2, NASP, NAV2, NCAPG, NCAPG2, NCAPH, NDC1, NDC80, NDN, NDUFA7, NDUFA9, NDUFAF2, NEIL3, NEK2, NEURL1B, NGDN, NIF3L1, NNMT, NOD1, NOPCHAP1, NPM3, NQO1, NR2C2AP, NRM, NUAK2, NUCKS1, NUDT15, NUF2, NUP107, NUP155, NUP35, NUP37, NUP43, NUP85, NUPR1, NUSAP1, OIP5, OLFML1, OLFML3, ORC1, ORC6, OSGEPL1, OXNAD1, PAQR4, PARP2, PARPBP, PBK, PBX1, PCDHB15, PCDHB6, PCDHB7, PCGF6, PCLAF, PCNA, PDE10A, PDE1C, PDE7A, PDSS1, PECR, PHGDH, PIF1, PIK3C2B, PILRB, PIM1, PIMREG, PIP4K2A, PIP4K2C, PKDCC, PKMYT1, PKN3, PLEKHG3, PLK4, PLXDC1, POC1A, POC5, POLA1, POLD3, POLE2, POLQ, POLR1H, POP5, POU2F3, PPIH, PPIL1, PRC1, PRIM1, PRIM2, PRPF19, PRR11, PRTG, PSAT1, PSIP1, PSMA4, PSMC3IP, PSME3IP1, PSMG1, PSPH, PSRC1, PTGER2, PTGIS, PTN, PTPRH, PTTG1, PXMP2, PYCARD, PYCR1, QRSL1, RAB20, RAB42, RACGAP1, RAD18, RAD51, RAD51AP1, RAD51D, RAD54B, RAD54L, RAN, RASL10B, RASSF1, RBL1, RCC1, RFC3, RFC4, RFC5, RFWD3, RGN, RHPN2, RIBC2, RMI2, RNF138, RNFT2, ROMO1, RPA2, RPA3, RPL10, RPL14, RPL22L1, RPL36A, RPL39L, RPL7A, RPL9, RPS10, RPS11, RPS13, RPS14, RPS17, RPS18, RPS20, RPS21, RPS23, RPS3, RPS3A, RPS6, RPS7, RPS8, RPSA, RPSA2, RRM1, RRM2, RTCB, RTN4IP1, RUMY1, RUMY2, RUMY3, RUMY4, S100A2, SACK1D, SAE1, SANBR, SAP30, SAPCD1, SCD, SCLT1, SCML2, SELENBP1, SENP1, SEPHS1, SERPINB7, SERPINB9, SET, SETMAR, SF3A3, SF3B5, SFMBT1, SFPQ, SFXN2, SGO1, SGPL1, SH2D5, SHCBP1, SHF, SHISA3, SHMT1, SHROOM2, SIX1, SKA1, SKA3, SKIDA1, SKP2, SLC1A4, SLC25A40, SLC27A5, SLC37A4, SLC68A1, SLC6A9, SLFN11, SMAD6, SMO, SNRPD1, SNRPD2, SNRPE, SNRPF, SNRPG, SNX5, SPAG5, SPC24, SPC25, SPIN4, SPINT2, SPMIP8, SRGN, SRSF3, SRSF7, SSR2, ST6GALNAC3, ST6GALNAC5, ST8SIA2, STIL, STMN1, SULF1, SUV39H2, SYNE2, SYT15, TADA1, TAF11, TAF5L, TBC1D31, TBX18, TCF19, TDP1, TEAD4, TENT5B, TENT5C, TEX30, TGIF2, TICRR, TIMELESS, TIMM10, TIMM8B, TIMM9, TIPIN, TK1, TMA16, TMEFF2, TMEM126A, TMEM14B, TMEM18, TMEM97, TMPO, TMSB10, TMSB15A, TMSB15B, TMTC4, TNNT2, TOP2A, TOPBP1, TP53, TPM1, TPRKB, TPX2, TRA2B, TRAIP, TRIM59, TRIM6, TRIM61, TRIP13, TRMT9B, TROAP, TRPC3, TSEN15, TSPOAP1, TTF2, TTK, TYMS, UBE2T, UCP2, UHRF1, UMPS, UQCC2, USP1, USP37, VAMP8, VLDLR, VRK1, VSIG10, VSTM5, WDHD1, WDR62, WDR76, WWC1, XRCC2, XRCC3, YARS1, YEATS4, YPEL1, ZBTB12, ZBTB18, ZC3HC1, ZGRF1, ZNF114, ZNF124, ZNF22, ZNF232, ZNF239, ZNF367, ZNF395, ZNF519, ZNF530, ZNF552, ZNF619, ZNF670, ZNF695, ZNF703, ZNF724, ZNF726, ZNF730, ZNF738, ZNF77, ZNF829, ZNF850, ZNF853, ZNF93, ZRANB3, ZSCAN16, ZWILCH, ZWINT, ZYG11A

Column: mmc5.xlsx-Sheet1-Table_S4_List_of_SAHF_specific_genes_and_Random_set_genes_Related_to_Figure_6
Caption: a set of 330 genes that we called SAHF-specific genes (Figures 6D and S6D; **Table S4**)  Table S4. List of SAHF-Specific Genes and Random Set Genes, Related to Figure 6
Genes (243): ABCB1, ABI3, ACVR1B, ADAM12, ADAMTS12, ADAMTS18, ADAP2, ADCY10, AFAP1L2, AKR7L, ANKRD42, ARFIP2, ARHGAP26, ARHGAP5, ARHGEF3, ARL4C, ASB2, ATXN7L2, AXIN2, B3GNT6, BACH2, BEAN1, BHLHE41, BPNT2, BRINP2, C10orf90, C1QL2, C2CD2L, C5AR2, C7orf57, CA11, CADPS, CCDC141, CCDC74A, CCDC74B, CCDC87, CCL3L1, CCL3L3, CCR7, CD109, CD300C, CD300LB, CD58, CDC42SE1, CDH2, CELSR1, CFAP92, CHDH, CHI3L1, CHRNA1, CHRNA9, CHST6, CHSY3, CLCN5, CLSTN2, CMKLR1, CMTM3, COL22A1, COL24A1, COLGALT1, CPE, CRABP2, CRCT1, CSMD2, CX3CL1, CXCR4, CYP19A1, CYP3A4, DAAM1, DAPK2, DDIT4L, DERL3, DHRS7, DHX32, DIRAS1, DNAH7, DNAJB5, DOCK3, DOK2, DRP2, DTX1, EFCC1, ELOB, ELOVL3, EPC2, ERICH3, ERN1, F2RL3, FAM227A, FAM89A, FANK1, FBXL13, FBXO15, FGF14, FLRT2, FLRT3, FXR2, GABRE, GALNT18, GDF11, GPR162, GPR183, GRAMD1C, GRAP2, GRIK4, GUCA1A, HAP1, HARS1, HAVCR2, HBA1, HBA2, HECA, HPSE, HS3ST3B1, HSD17B14, HYDIN, IFT80, IGF2R, IL23A, INO80B, IQUB, ITGA11, ITGB3, ITPR2, JUND, KCNMB4, KCTD17, KIF3B, KLHL24, LAMC3, LAPTM5, LCE3D, LCN1, LCP2, LRG1, LRP4, LYNX1, MAGED1, MAGEH1, MAP3K9, MAPK15, MATCAP1, MCTP1, MERTK, METRN, MKLN1, MMP9, MOB3B, MOCS3, MPZ, MROH9, MRTFB, MT-ND3, MT-ND4, MYBPH, MYH14, MYL10, MYLIP, MYO1D, NARF, NEFM, NFATC2, NPTXR, NTRK1, OCSTAMP, OLAH, OLFM2, OTOGL, OXA1L, P2RX1, PAEP, PAQR8, PARD6B, PBXIP1, PDGFB, PDZD2, PDZK1, PEAK3, PGF, PLA2R1, PPP2R5D, PRDX2, PRKD3, PROS1, PRPF8, PRSS35, PTPN3, QPCTL, RCOR2, RELT, RHOB, RNF215, RPS6KA5, RTN4RL2, S100A1, S100A9, SALL2, SAMD5, SATB1, SBK3, SCG5, SCX, SH2D2A, SH3PXD2A, SHISA9, SIGLEC9, SLC17A5, SLC22A17, SLC22A23, SLC2A13, SLC35E1, SLC39A14, SLC45A3, SMIM1, SORBS2, SPATA31D4, SPOCK1, SRA1, SRRT, STK38L, SVIP, SYT5, TBC1D10C, THSD7A, TM6SF1, TMEM119, TMEM169, TMEM59L, TMEM80, TMX4, TPST2, TSNAXIP1, TTL, UBXN11, UNC13A, VASH1, VCAN, XYLT1, ZBED6, ZFP69, ZG16B, ZNF474, ZNF576

Column: mmc5.xlsx-Sheet1-Unnamed_1
Caption: a set of 330 genes that we called SAHF-specific genes (Figures 6D and S6D; **Table S4**)  Table S4. List of SAHF-Specific Genes and Random Set Genes, Related to Figure 6
Genes (454): ABAT, ABI2, ABTB3, ACKR3, ADAM19, ADAMTS4, ADAMTS9, ADAT3, ADCY1, ADCYAP1R1, ADGRA3, ADGRE2, ADGRF4, ADGRL4, ADRA1D, ADTRP, AGO2, ALOX5AP, AMZ1, ANGPT2, ANK3, ANO8, ANTKMT, AP3D1, APBA1, APLP2, ARAP3, AREG, ARG2, ARHGAP30, ARL14EPL, ARPC1B, ARRDC2, ASPHD1, ATE1, ATP1A1, B3GALT1, B4GALT3, BAALC, BCL11B, BFSP1, BPGM, BSG, BST2, BTBD19, BTG2, C16orf46, C2orf66, C2orf81, C3, C3orf80, CA12, CACNA1E, CADPS2, CALY, CAMK1G, CAMK2B, CARM1, CARNS1, CCDC69, CD70, CDC42EP2, CDH13, CDK14, CDK2AP2, CDYL2, CELF5, CFAP119, CFAP45, CFAP58, CHGB, CHST11, CHST2, CLCF1, CLCN3, CLEC18C, CMPK2, CNIH2, COL13A1, COL28A1, COL5A3, CREG2, CRLF1, CST1, CST2, CTSW, CUBN, CXCL10, CXCL11, CXCL9, CYP4F2, DACH1, DAZL, DBN1, DCBLD2, DDI2, DDO, DDX60L, DGAT2, DLGAP1, DOT1L, DPP9, DUSP4, DUSP5, E2F7, EEF2, EFHD2, EFNA1, EFNB1, EFR3B, EGR1, EGR2, EHBP1L1, ELFN1, ELK1, EML3, EPN2, EPSTI1, EREG, ESAM, ETV3L, FAIM2, FAM180A, FAM89B, FBXL18, FBXL19, FBXO27, FBXW9, FCER1G, FCRLB, FER1L6, FGD1, FIBCD1, FKBP1A, FKBP1C, FKBP8, FLYWCH2, FMNL3, FN1, FOXH1, FRMD4A, FURIN, GABRQ, GAL, GAP43, GCH1, GEM, GFPT2, GGN, GIMAP8, GIPC3, GLP2R, GLUD2, GNA12, GNA15, GREB1, GRIN3B, HACE1, HAS1, HEPHL1, HES1, HGD, HIF1A, HMCN1, HMG20B, HOMER3, HS3ST3A1, HTR7, ICOSLG, IER5L, IFIH1, IFITM10, IL10, IL18RAP, IL24, IL27RA, IL33R, ING1, INHBA, INSC, INSYN2A, IQCN, ISG15, ISG20, ITGA7, ITGAX, ITGB8, JAG2, KANK2, KCNG1, KCNJ15, KCNK13, KCNN2, KDR, KIAA1549, KIAA1549L, KIF26B, KIF3C, KLC2, KLHL17, LACC1, LMOD3, LOXHD1, LRFN5, LRRC38, LRRC4, LRRC73, LRRC8C, LTBP2, LTBP3, MAFA, MAN2B1, MAP1S, MAP3K12, MAP4K4, MCRIP2, MDFIC, MED12L, MFSD2B, MICAL2, MICALL2, MKNK2, MLST8, MMP16, MMRN2, MORN3, MRC2, MRGPRX4, MRPS6, MTSS1, MX2, NAB2, NCALD, NCDN, NCOR2, NECAB2, NEK10, NIN, NKX2-6, NKX3-1, NOTCH3, NPW, NR2F6, NRCAM, NRGN, NRIP3, NTSR1, NUDT22, NUMB, NUP188, NXPH4, OAS1, OAS3, OPCML, PARP9, PARVB, PCDH1, PCDHGA11, PCDHGC3, PCDHGC5, PDE2A, PDF, PDLIM4, PDPN, PELI1, PFDN2, PHACTR1, PHETA1, PHEX, PHLDA1, PHLDA2, PIGR, PIK3CB, PIP5K1C, PITPNC1, PLAU, PLCB3, PLCH2, PLEK2, PLEKHB1, PLIN3, PLK3, PLSCR1, PLXND1, PNP, PPM1J, PPP1CA, PPP1R16A, PREX1, PROC, PRR14, PRR7, PRRT2, PRRX1, PRRX2, PRSS22, PRSS27, PRSS3, PRXL2A, PSD, PTGES, PTPN22, PTPRC, PTPRE, PTPRS, PXDNL, PYGB, QPCT, RAB3A, RAF1, RAPGEF3, RAPGEF4, RASL12, RDH8, REL, REX1BD, RFX8, RGS16, RGS3, RHBDF1, RHCG, RIN1, RIPOR3, RNF112, RNF125, RNF24, ROBO4, RPS6KA3, RPUSD1, RRAGD, RSAD2, RTN1, SAA1, SAA2, SAMD1, SCYL1, SEMA4B, SERPINB3, SEZ6L2, SGTA, SH2B3, SH3KBP1, SHC2, SHISA2, SIGLEC7, SIK1, SIN3B, SIPA1, SIRPA, SIRPB1, SLAMF8, SLC13A4, SLC14A1, SLC15A3, SLC17A9, SLC22A3, SLC25A27, SLC27A1, SLC39A8, SLC45A4, SLC4A7, SLC51B, SLC9A7, SLCO2B1, SLCO4A1, SMARCA4, SMOX, SNCG, SNX29, SNX30, SNX9, SOD2, SOX9, SPATA31C2, SPIRE1, SPRED2, SPRED3, SPRY2, SPRY4, SPSB1, SRSF12, SSBP4, ST3GAL2, STARD10, STAT4, STC1, STEAP1, STEAP2, STXBP5L, SULT1C2, SV2B, SYN1, SYT1, SYT11, SYT7, TACC2, TACSTD2, TAFA3, TAGLN3, TAL1, TBR1, TBX15, TBX3, TDRD9, TENM4, TET3, THBD, TMEM132B, TMEM140, TMPRSS7, TMT1B, TNFRSF10A, TNFRSF10D, TNFRSF9, TNFSF14, TNFSF15, TNFSF8, TOP1, TREM1, TRIB1, TRIM22, TRIM43, TRIM9, TRMT61A, TRPM8, TRPT1, TSC2, TSGA10IP, TSPAN11, TSPAN13, TTC29, TUBGCP2, TUT7, TWIST2, TYRP1, UBE2M, UNC5B, UNC93B1, UPP1, USE1, VPS51, VSIG1, WFDC10B, WNT11, WNT7B, XIRP2, XRRA1, YIF1A, ZC3H12A, ZNF48, ZNF697, ZNF771, ZNF837, ZSWIM4
